Paper: PMC12380244
Gene lists read by software from the paper's tables and supplementary files (Rummagene). Names were converted to human gene symbols, whatever the organism studied; row order is not kept.

Column: v1.xml-Table_1-Protein
Genes (46): ACLY, HDAC9, NACA, GAPDH, XPO1, DNAJA2, FAR1, MSH2, PRPF6, HDAC5, FKBP8, ACOT9, MYO9B, TUBA1C, HSPA4, YTHDF2, XPO5, HDAC6, TOMM70, HDAC2, TUBA1B, HUWE1, PSMA7, HDAC3, TELO2, HDAC4, INTS11, PRMT5, UBR5, SLC25A22, FAF2, HDAC8, HDAC7, ATP1A1, TKT, HDAC10, TUBAL3, ORC3, HDAC1, UBE3C, CHP1, MDM2, DDIT4, EPPK1, HDAC11, TUBA1A
